Paper: PMC12817335 (part 1 of 2)
Source: Rummagene, which extracts columns of genes from supplementary tables. Genes are given as human symbols even where the study used another organism, and not in the table's order.

Column: dmm-18-052294-TableS10.xlsx-table_1-Unnamed_7; dmm-18-052294-TableS10.xlsx-table_2-Name
Genes (900): GZMM, ACAP1, U2AF2, PRMT1, CHMP4B, TADA3, ATN1, TIMM50, CFB, CTBP2, DNAJA1, SNRNP200, UROD, UBE2B, SUGP1, TALDO1, IRF2BP2, SGF29, PPP6R2, CDC42EP3, PSMB5, TUBB3, ELP3, KAT2A, PSMD1, ZFP36L1, SOD2, ENTR1, BCAM, VARS1, SCRIB, HSD17B4, STAU1, DDX23, ARHGAP21, ZRANB1, RPL5, MZF1, THBS1, ASXL1, COL4A1, TELO2, ATXN2L, ATP2A3, HECTD3, SLC3A2, IER2, AKT1, ITGA5, RHOG, HADH, CFLAR, JAG1, SBNO2, POLR2E, RARS1, RANGAP1, NIBAN2, FBLN2, MORF4L1, VCL, ARMCX5, EIF4G2, KHDRBS1, PSMD13, HMG20B, YWHAZ, SEC13, ZBP1, GART, HDAC5, SMC5, EPDR1, XAB2, C11orf68, PLEKHH3, DHX38, ARPC5L, ADAM8, ADM, LSM14A, BICD1, CLU, PSME3IP1, MOB4, ZSCAN18, BIRC6, SRRM2, SCARF2, SNIP1, INPP5K, PBXIP1, TNNC2, CP, RRAD, VPS18, IDS, FAM13A, FOXL1, EXOSC5, SUPT5H, BCAS2, ANXA11, WBP2, NARF, PTPN12, PKD1, MMP2, HTRA3, PTGS2, RFC2, ARPC2, EMILIN1, TNRC6B, MCRIP1, CTSK, ADCY1, PUF60, CYFIP2, CDK13, RNF19A, EDC4, HMGB2, RNF34, UBN1, APBB1IP, BIN3, TCP1, AKAP17A, ATIC, NSG2, THBD, ZFPL1, FCHO1, IVNS1ABP, IK, FAM234A, COX6B1, ADD1, CMTM7, CENPF, RBBP6, SOD1, CCDC9, CNOT1, RNF145, PRRC2A, KIAA1217, NFKBIA, DOT1L, ARHGEF12, NHERF2, PPFIA1, BAG1, RAPGEF1, UPF1, MYO5A, RASGRP2, NFKBIZ, ALG12, SIPA1, AP2B1, THAP4, SET, EVPL, DHX34, HNRNPC, CBLB, EIF4G1, TCEA1, CDKN1A, GPKOW, DUSP2, PIGR, CPAP, RALBP1, GET4, HNRNPA3, STAT3, PCMT1, PATJ, E4F1, PAK6, PTBP1, CAPN2, BCL3, XPO1, COL6A1, GPR35, SYNPO, C1orf122, SF3B2, DUSP12, RPUSD3, CBFA2T2, CEP164, COL4A2, WNT5A, GNL3, GSTK1, MISP, YME1L1, ANXA7, UBE2Q1, LCP1, CD74, BOC, SIN3A, HECTD1, HBP1, SGSH, EIF1AX, HPCAL1, SUMF2, CCDC47, MYH14, CAMSAP3, BIN2, CHMP1A, ASIC3, NR4A2, CCT5, ARFGEF3, SLC4A1AP, CTSB, DTX4, PLAUR, WNK2, ASPSCR1, MTREX, ZDHHC5, TBC1D9B, MAP3K14, CTDSP1, NAGLU, SUSD2, SORD, KIF1C, RNF19B, GFPT1, ATXN10, NUMA1, JMJD8, GRK2, DAXX, CRTC2, TRIAP1, CPNE5, CTNND1, HNRNPK, PTPN6, MAPK15, PAK4, INPPL1, RCBTB1, EML3, CFAP221, FYN, COL8A2, ATP5PD, ZNF394, FKBP1A, ALDH3B1, SERBP1, COMP, ACSF2, PIP5K1C, EGR1, FOXO3, CSNK1G2, REST, HLA-A, NUP210, CELSR1, ABR, ADAR, VPS37D, FGFR3, PABPC4, ACLY, INTS1, DSP, MICALL1, ALDH9A1, LZTS2, IRF4, LSR, CLIP1, CDK2AP1, MED19, AFAP1, TEPSIN, IDH3B, ULK1, IL17RA, ARHGAP44, PHF1, CCT7, PLOD3, PLEKHJ1, UBR4, OCIAD2, ADAMTS4, LIMD2, MMP14, TJP3, YWHAE, SMYD5, PGGHG, REEP5, NFIC, SMCHD1, BAG6, PLXNB2, PDE4B, WDTC1, KLF6, C3, RIPK1, POLR2J, PHKB, DUSP10, BCOR, DDX20, ILF3, PGAP6, ZNF837, TSEN2, TRIM24, FGFRL1, EHBP1L1, SPTAN1, EEF1A1, PKD1L1, RGL2, SNRNP35, ATXN2, EEF2, TMEM94, GOLGA7, LRBA, PCID2, ANGPTL2, PRKAR1A, MEGF8, HIF1A, PRMT2, RELA, TNRC18, PCDH12, ACTN4, USP48, QSOX2, TTC7A, EIF3A, SURF1, MAPK3, KDM5B, ZC3H13, FCGBP, EPC1, SIRT7, LGALS3BP, TPPP3, PCBP1, ZC3H7B, SRSF6, EGFL7, TIMP2, DNAJB12, SF3B4, H2AX, MYO1D, CAPG, NSMCE1, WDR1, SULF2, TOPORS, POLE, TUBB, RHBDF1, ITGB5, CCN2, MED13L, IGF2R, PMM2, CCDC57, TRIM28, RETREG2, CYTH3, WDR18, ARHGEF16, HSPB1, RNF10, RAI1, CD2BP2, ARF5, EDF1, MYOM3, SIX5, PARP1, PPP1R18, PPP6R1, LPCAT1, PPP1CA, CLEC16A, MAP7D1, EPS8L2, ARHGEF1, SERPINH1, RPL22, FAU, TMC8, EXOC6B, MED16, PEBP1, XRCC6, UBR7, WASF1, DMPK, MEGF6, PHAX, RNF187, TRIR, FOXK1, PRSS8, NKX2-1, NOL8, ANKRD54, B4GALT2, TNFRSF10B, GALNT12, MAP3K9, GDAP1L1, ISYNA1, PACS1, FNDC1, CTNND2, TBC1D23, CCDC88C, AXIN1, CEACAM6, C1QTNF1, DUSP1, CCN1, LTBP4, STING1, MCAM, TUBB6, CENPB, PRMT2IP, GCN1, SNX6, JUP, PSMC3, ZNF516, IMPACT, USP30, HSPA8, RASA3, HAUS7, SFN, EPHB3, NSD1, PLCL2, NPEPL1, TPM2, MAGI1, NDUFS7, IL32, PDZD2, KLF4, TSPYL2, PGP, NVL, AP2A1, NECTIN2, NFE2L1, ARAP1, TNFRSF14, MUC20, PML, URI1, SIAH1, MPRIP, DDX24, LCMT1, HNRNPA0, A2M, HDLBP, PAICS, REPS1, ARHGAP30, SMC3, OGDH, USP39, ODR4, SREBF2, RASGRP1, SF3B1, CNBP, FOXP4, JMJD1C, PRCC, PLCG1, CHPF, MROH7, BCAR1, PLCB2, CDR2, COL5A2, CD44, STK25, RHOB, RPL26, BSCL2, TASOR, CDK12, ZNF219, AHNAK2, TNS1, ID3, SETDB1, STAG2, DHX16, MICALL2, DHX9, IKBKB, RAC2, RFC4, SSR2, PSMC2, MAFF, BBIP1, THBS2, BCORL1, TNRC6C, PPIB, HDGF, AARS1, RNF213, CTNNA1, CPNE1, NOLC1, MLST8, LIN7C, NEK1, TOR1AIP1, PDE2A, AAMP, DPYSL3, C11orf16, MINK1, BTG2, CIT, UBB, GABARAP, TRADD, KPNA2, RPH3AL, KANSL1, TLE2, EIF2AK2, SATB1, KIFC2, CDC25B, COL6A3, SBF1, AP1M1, CNOT12, GRWD1, HNRNPH3, UBA7, ZNF384, EIF5A, SMTN, CKAP4, ARFGEF1, ASH1L, PDPK1, GTF2IRD2, CLDN3, APBB1, THOC2, VPS13D, ZNF83, ARHGEF18, SH3BP2, NOTCH3, NDUFV1, STRIP1, MTHFS, IRAK1, JUND, CARMIL2, CUL4B, CEMIP2, ROCK2, PHF20L1, SYTL3, DGKA, PDXDC1, ATF4, NLRC5, SCLY, BAZ1A, TAF1C, RPL24, ICAM3, GBP3, CNPY3, ILF2, COPG1, DIDO1, NEDD4L, MAN2B1, MAPT, PLBD1, ALKBH6, RUBCN, PLXNA1, PFDN5, GBF1, SETD2, GTF2F1, IWS1, EFEMP1, LTBP3, RALGAPA2, GDI1, TLN1, PRRC2B, AP3D1, NFRKB, RMP64, C7orf25, HNRNPH1, PABPC1, USP36, IRF2BPL, GRAMD1A, INPP5D, PPIA, UBL7, RTKN, RPL12, KIF2A, SEC24C, ANXA1, DST, ARHGAP25, SRSF2, ARFGAP2, NUDT19, BMS1, SMG5, OLFML2A, RNF31, DAGLB, CDKN2AIP, FKBP15, LONP1, IKBKG, ALAS2, NOTCH4, TRIO, SUN2, FBXO6, MBD6, ANXA6, GSDMD, PLCB3, REV3L, NCOA3, RASSF1, CEP192, ENC1, RPL15, ARAF, MIF, GLUD2, TUBGCP3, NBAS, PDIA4, HECTD4, LIMS2, DOCK2, RRBP1, FAM13B, SEZ6L2, KNSTRN, GANAB, NR4A1, PTPRS, ADRM1, NOTCH2, IDH3G, EPRS1, AEBP1, C16orf89, BRD3, NCOR2, BCL6, LAMA5, CARD10, RREB1, HSPA9, ARID4B, DDX49, ZNF440, ACTA1, CRABP2, CCDC136, ISM1, PKN1, RRS1, KRR1, UBAP2L, SPICE1, UBA1, EEF1A2, POLR2G, HIPK3, BAHD1, KCMF1, CDK5RAP1, LRP11, ARRB2, WIZ, SMG8, SART1, DCHS1, HSPA5, PCBP2, CANX, TGFB1I1, PTPRF, HMGN2, RPL37, SNX1, GCDH, DGKQ, KDM4A, ACTB, FOXJ1, COL1A2, CFAP65, TNKS, APBA3, PHF3, MEA1, NOAZFP, LAT, TIAL1, AP2M1, ST6GALNAC1, ALDH1A1, RAPGEF6, SACK1H, ABCA3, TPM3, CTC1, HLA-C, EIF2S3, SELENON, SEMA5B, LUC7L3, EIF6, MGA, PKM, ARNT, HIVEP2, VDAC1, RASAL3, EPN1, SFTPB, FLNA, GRN, MAZ, TAOK3, TRIM14, LRP5, ZNF346, CTDP1, WDR90, PLEC, ANKFY1, RUFY4, PFKFB4, DPF1, GNB3, FBN1, NEURL4, IPO5, MIIP, CLSTN1, SPATA2, PES1, SRCAP, PDLIM4, GLYCTK, DUS1L, ZNF205, BAG5, ATF6B, CRYAB, TRAK2, FLNB, TSC2, ACAA2, UBA52, ARHGAP45, LRRC4B, HERPUD1, PPP1R13L, CRIP2, MYH11, ACTN1, CCND1, WDR36, RHOBTB2, RAD54L2, CTSD, TAF4B, AKNA, HERC2, CNKSR1, EEF1D, TRIM8, FOSL2, PRRC1, AHNAK, FHL2, SH2B2, CYLD, NME2, THSD1, COBL, VCP, ATG4B, GPC1, ZNF256, CCNL2, TRAPPC2L, RGS12, LMTK1, UTP3, UTRN, SHC2, DDX39A, PCGF2, TACC2, PITRM1, CPSF1, IGBP1, ITGB4, SRRT, PARS2, SERPINB9, SYNE2, LOXL2, SIPA1L3, KDM5C, OSER1, FBXO44, PRDX1, CECR2, ATF3, EP300, SFTPA1, GRPEL1, GYS1, PARD3, ERAP2, ZNF318, HCFC1, BCL9L, KRT7, HSPG2, OGFR, ACSS1, TPGS2, DAZAP1, FLAD1, GAPDH, PRKCI, ZAP70, RPL19, PAM, SMCR8, ARHGAP26, EIF4A2, PAXX, PRMT6, ZC3H18, HLA-E, AHR, RPL28, CSF1R, GON4L

Column: dmm-18-052294-TableS10.xlsx-table_3_alphabetical-Name
Genes (844): LAT, GCN1, RANGAP1, EVPL, DHX9, SEMA5B, PLCB3, TALDO1, OGFR, FBLN2, DUSP12, CYLD, PLCB2, PLBD1, GYS1, ARAP1, SF3B2, PTPRS, KDM5B, CTDP1, CHMP4B, AP2A1, RNF10, ISYNA1, SSR2, LRP11, PHF1, SIAH1, COMP, RPL19, TNFRSF10B, TRIM8, ADAMTS4, ADRM1, SMC5, CFLAR, SEC13, MEGF8, TUBB3, TNRC6B, ZNF394, AXIN1, CFAP221, PLCG1, CPNE5, GALNT12, COX6B1, RASSF1, TRIM14, DDX49, ANXA11, ZC3H18, SIPA1, LSM14A, ANXA1, PABPC1, ZAP70, YWHAE, CRTC2, TIAL1, TGFB1I1, XRCC6, PTPN6, PRMT6, EIF4G1, GLUD2, LRBA, NKX2-1, ACTA1, CTC1, NFRKB, FOXL1, EIF1AX, NSD1, OGDH, ELP3, VCP, NHERF2, ZNF346, CAPN2, PPP1CA, HDGF, GNB3, NFIC, MBD6, NOAZFP, BCL9L, HSPA8, DAXX, PSMD1, HIVEP2, TNRC6C, ANKFY1, RGS12, TPPP3, GON4L, FKBP1A, BCOR, CHPF, CPSF1, TPGS2, SMTN, WDR1, NBAS, PCID2, CARD10, CP, LIN7C, MAPT, HPCAL1, HCFC1, RNF213, DPYSL3, IGBP1, ARHGEF18, USP39, IKBKG, ZNF83, RFC2, LUC7L3, ATXN10, PCBP2, COL6A1, E4F1, C11orf16, SLC3A2, NOTCH4, NDUFV1, RPL5, KANSL1, MUC20, C16orf89, IDS, VPS18, MOB4, PKD1L1, C7orf25, ALKBH6, ZNF318, MAPK3, PLOD3, IPO5, JUP, BIN2, RASGRP1, FOXP4, B4GALT2, AP2M1, FKBP15, HMGB2, ILF2, MED19, AFAP1, HNRNPK, EGFL7, STAG2, PRMT1, KAT2A, PMM2, FGFRL1, ATP2A3, CDK12, MCAM, RASAL3, SYTL3, ARRB2, RNF145, CELSR1, CD2BP2, DHX38, LAMA5, LTBP3, INPP5K, SRSF6, TPM2, ZBP1, FBXO44, RIPK1, SH3BP2, C3, PCDH12, CRYAB, CDKN1A, SBF1, GABARAP, BAZ1A, INTS1, EXOSC5, NUMA1, VPS37D, PGP, REV3L, TRAK2, BOC, DAZAP1, EIF2AK2, MMP2, PABPC4, GPR35, COL4A2, CNPY3, OCIAD2, PLCL2, BIRC6, CCDC136, TACC2, RASGRP2, SRCAP, GCDH, TELO2, LRP5, HDLBP, GANAB, PKM, BAHD1, ADD1, ARID4B, U2AF2, ZC3H13, MEA1, RPL26, KCMF1, SMCHD1, PRRC1, RALGAPA2, EFEMP1, TNRC18, RPL37, UBR7, ST6GALNAC1, DNAJA1, CHMP1A, XAB2, SETD2, ITGB5, PSMC3, PSMC2, NUDT19, SFN, NR4A1, ALG12, HERC2, EDC4, JMJD8, SIPA1L3, CAPG, BMS1, BRD3, MGA, EEF2, EPHB3, PPIB, HAUS7, DHX16, FYN, SRRM2, EML3, POLR2G, DGKA, ARMCX5, ANKRD54, NUP210, FOXO3, ALDH1A1, GOLGA7, EDF1, MAFF, TCP1, CDK2AP1, CRIP2, DSP, ZNF219, SUMF2, PPP1R13L, PTBP1, CCDC9, RHOBTB2, ZNF256, HMGN2, RNF187, MMP14, HDAC5, IRF2BP2, GRN, POLR2E, CDR2, FOXJ1, ARHGEF1, APBB1, FBXO6, ASXL1, COL1A2, CD74, SIX5, XPO1, PES1, AP2B1, ARHGAP25, ARHGAP21, MZF1, PDE2A, THBD, NR4A2, EPN1, CYFIP2, SNX6, PTPRF, MYH14, NARF, TUBB6, IL32, C11orf68, UBE2B, FLNB, FGFR3, ALAS2, IK, PRDX1, HNRNPH3, PDPK1, SH2B2, BCAS2, RAC2, KIF2A, INPPL1, NEURL4, SNRNP35, NEK1, PKD1, ZDHHC5, NFKBIZ, GPC1, HSPG2, SURF1, ATXN2, GRAMD1A, RUFY4, CLEC16A, DDX24, CLIP1, TRIM28, ARPC5L, SEZ6L2, PCGF2, SGSH, FOXK1, CBFA2T2, AKAP17A, KLF4, NFE2L1, USP30, AAMP, JUND, USP48, SFTPA1, NAGLU, PEBP1, SUN2, CBLB, EEF1D, CDKN2AIP, AHNAK, MICALL2, UBR4, ADM, PSMB5, COL6A3, RPL28, CNOT12, RRS1, COL4A1, ZNF384, ASH1L, PTPN12, HECTD1, COL8A2, BCAM, TSPYL2, HLA-C, DPF1, GNL3, PHF3, NOTCH3, UBN1, GTF2F1, NOLC1, PACS1, PRMT2IP, EHBP1L1, LZTS2, RCBTB1, CRABP2, CPAP, SEC24C, REST, PARS2, HSPB1, ZNF837, SMG5, CEACAM6, CAMSAP3, ANXA6, TRADD, FLNA, SCRIB, SF3B4, FHL2, PRRC2B, SPATA2, PDE4B, PRKAR1A, CSNK1G2, MICALL1, PPP6R1, DDX20, KDM4A, UBB, MED16, ROCK2, RPL12, SNX1, HIF1A, PRSS8, DDX39A, TUBB, MYO1D, NOTCH2, THBS1, TAOK3, MINK1, EPDR1, BAG6, EXOC6B, PPP6R2, PCMT1, ARHGEF12, LCP1, TOR1AIP1, CD44, GART, CPNE1, RGL2, SERPINB9, AKNA, CNKSR1, GSDMD, TLN1, CLSTN1, ZFPL1, TRIM24, DST, C1QTNF1, ITGA5, ALDH3B1, MAP3K9, ZC3H7B, ARAF, EGR1, ZNF440, CFB, ZFP36L1, CCDC47, RALBP1, TAF4B, HNRNPA0, HNRNPC, REPS1, UTRN, CKAP4, ADAM8, KHDRBS1, DUSP10, CTNND1, GSTK1, GTF2IRD2, PKN1, ASPSCR1, EMILIN1, BIN3, ACSS1, DUSP1, KPNA2, LIMD2, DCHS1, NCOR2, UPF1, NLRC5, SLC4A1AP, CTSB, AKT1, ACAP1, CMTM7, TIMP2, TTC7A, RRBP1, CTDSP1, KIF1C, STK25, KLF6, TADA3, EPS8L2, KRR1, ICAM3, MYO5A, RRAD, ZSCAN18, PLXNA1, PDIA4, SRSF2, EIF5A, MYH11, PLEKHH3, ARNT, CCT7, SULF2, PPIA, PAK6, EIF6, REEP5, DUS1L, IWS1, C1orf122, SOD2, COL5A2, TBC1D23, ATXN2L, PTGS2, MAN2B1, SHC2, WDR36, PCBP1, ADAR, HLA-E, ARF5, TOPORS, IRF2BPL, KDM5C, HERPUD1, CSF1R, ATF4, TPM3, SIRT7, JMJD1C, LONP1, IMPACT, DDX23, IL17RA, CDC42EP3, NPEPL1, FAU, BAG1, SORD, SBNO2, PPFIA1, GFPT1, RHOB, ANXA7, GBF1, EIF3A, CNOT1, WDR90, HSPA5, NSMCE1, CLU, HIPK3, ACSF2, TBC1D9B, SYNE2, PDZD2, ATF3, MAGI1, PFKFB4, AP3D1, TUBGCP3, UBAP2L, EIF4A2, ITGB4, RPH3AL, RNF31, DAGLB, SACK1H, PLEKHJ1, BBIP1, PLEC, CUL4B, LGALS3BP, NDUFS7, RAI1, DGKQ, CEP164, RAPGEF6, DMPK, NME2, RHOG, USP36, PBXIP1, PRKCI, SMYD5, IRF4, GRWD1, IVNS1ABP, ZNF516, PHAX, GBP3, HNRNPH1, DIDO1, BCL3, TLE2, ACTB, CTNNA1, GET4, ERAP2, GDI1, APBA3, WNT5A, ILF3, ARHGEF16, THOC2, TRIAP1, RELA, ARFGEF1, PAK4, SUGP1, FBN1, RHBDF1, ANGPTL2, GPKOW, ARHGAP26, KIAA1217, ADCY1, SET, UBE2Q1, IDH3G, VPS13D, TIMM50, WDTC1, RPUSD3, IKBKB, CDC25B, MIF, ID3, DTX4, ENC1, MAPK15, EIF2S3, UBL7, ATF6B, ARPC2, SPICE1, GLYCTK, SETDB1, MAP7D1, TJP3, CNBP, YME1L1, CEP192, THSD1, PARD3, WNK2, PAICS, NEDD4L, TAF1C, TRAPPC2L, UROD, ACLY, BCORL1, ABCA3, GRPEL1, HBP1, RNF19B, APBB1IP, RTKN, RFC4, PPP1R18, QSOX2, UTP3, TMC8, ACAA2, SRRT, EP300, PRRC2A, FLAD1, BAG5, SMC3, PRMT2, DHX34, CTBP2, IER2, ACTN1, MAP3K14, JAG1, ARHGAP30, RNF19A, INPP5D, THBS2, AHNAK2, EIF4G2, LMTK1, SNRNP200, EEF1A2, KIFC2, PLAUR, MYOM3, IRAK1, ISM1, DOT1L, TNFRSF14, MIIP, NOL8, TCEA1, WIZ, SREBF2, ARFGAP2, MAZ, CCDC57, PDLIM4, RPL24, NFKBIA, CTNND2, MEGF6, ASIC3, TRIO, CDK13, AEBP1, SUSD2, SERBP1, CLDN3, POLE, HTRA3, ZNF205, RAPGEF1, HADH, ACTN4, SMG8, SCLY, SNIP1, PLXNB2, CANX, CTSK, BTG2, RPL15, BICD1, RPL22, CCT5, TNNC2, EEF1A1, HNRNPA3, HECTD3, MLST8, SATB1, DOCK2, PRCC, GAPDH, IDH3B, URI1, MPRIP, PHF20L1, RAD54L2, FOSL2, ULK1, ARHGAP44, TNS1, NCOA3, FNDC1, GZMM, PDXDC1, IGF2R, RNF34, PSMD13, RASA3, CIT, WBP2, OLFML2A, TSC2, PUF60, SCARF2, A2M, MORF4L1, RREB1, LPCAT1, SF3B1, HSPA9, SART1, HLA-A, RETREG2, SMCR8, WDR18, RBBP6, ABR, STAT3, TSEN2, NVL, CTSD, VCL, WASF1, HMG20B, LSR, FCHO1, HSD17B4, BCAR1, LCMT1, THAP4, CCDC88C, VDAC1, FCGBP, CCND1, PAM, FAM13B, LOXL2, CCNL2, MED13L, PITRM1, PHKB, ATN1, PARP1, LRRC4B, EPC1, BSCL2, CECR2, UBA7, KRT7, COPG1, UBA52, BCL6, PIP5K1C, SOD1, ALDH9A1, MTHFS, UBA1, DNAJB12, ZRANB1, DUSP2, YWHAZ, PIGR, AHR, SERPINH1, POLR2J, SPTAN1, AP1M1, COBL, PFDN5, PML, SIN3A, SUPT5H

Column: dmm-18-052294-TableS10.xlsx-table_3_alphabetical-Gene_name; dmm-18-052294-TableS10.xlsx-table_3_alphabetical-Gene_name_1
Genes (872): VCP, DUSP1, BCL3, ILF2, MIF, EHBP1L1, TAOK3, PKM, TPGS2, AHNAK2, ADAMTS4, PABPC4, INPPL1, TNFRSF14, C3, ISYNA1, BAG5, CHMP4B, LZTS2, TNRC6C, VPS37D, PDE2A, PLEKHH3, MAP3K9, PDE4B, RPUSD3, KRT7, CSF1R, HAUS7, PAK6, MMP14, LMTK1, GZMM, CTSK, RHOB, PTBP1, HMGB2, NKX2-1, SNRNP35, TOPORS, POLR2E, SATB1, SF3B4, DPF1, PHAX, FSCN1, JMJD8, EIF6, MYOM3, COL5A2, DTX4, SMCHD1, HLA-E, SRCAP, CCDC57, SMG8, C7orf25, CNKSR1, MED13L, NFE2L1, THBS1, GCDH, INTS1, TIMM50, SLC4A1AP, PCGF2, CEACAM6, MAN2B1, ACAP1, SH3BP2, CYLD, ACAA2, CTDP1, CUL4B, LGALS3BP, EDC4, DSP, XPO1, SBNO2, MAP3K14, BBIP1, KLF4, DST, HMGN2, KIFC2, REST, MYH11, DOT1L, HNRNPA3, ARRB2, TADA3, EIF4A2, COL6A3, ARID4B, RHOBTB2, DUSP12, KRR1, UBB, EEF1A2, UPF1, FHL2, IL32, MEA1, SRRT, SLC3A2, WNT5A, FOXK1, PPP6R1, CTSD, SYTL3, IDS, PFDN5, AHR, KIAA1217, STK25, ACTA1, TCEA1, CTC1, CTNNA1, AFAP1, PLCG1, C1QTNF1, PRRC2A, AEBP1, LPCAT1, CCDC88C, CD44, MYH14, CLIP1, RALBP1, NLRC5, TIMP2, SURF1, POLR2J, APBB1, RRBP1, DUSP2, ST6GALNAC1, RPL22, TPM3, SF3B1, MCAM, SERPINB9, PPIB, NBPF15, MINK1, DCHS1, DGKA, IWS1, CDK12, COPG1, MMP2, RBBP6, CD2BP2, VPS8, RELA, HNRNPC, ALG12, EVPL, GGA1, SPTAN1, WIZ, HPCAL1, ZNF837, FHL1, SNX6, TRAPPC2L, PLEKHJ1, SCARF2, CAMSAP3, FAU, ING3, SOD2, PARP1, ELP3, CCDC9, ADM, SNRNP200, TLN1, SRSF6, C1orf122, ARHGAP44, BCAS2, IRF4, PLCB3, TIAL1, ARFGAP2, UBR7, PRMT2IP, RPL26, ALDH3B1, EIF2AK2, TRIAP1, SFN, LSR, JAG1, HBP1, USP48, DIDO1, PTGS2, ACSF2, ARPC2, BIRC6, PAM, ADCY1, EFEMP1, DNAJB12, RGS12, CTNND1, RASAL3, KDM4A, AP2M1, CEP164, CRIP2, GLYCTK, ZFPL1, TRIM8, BCAR1, PRKAR1A, APBB1IP, SMCR8, MUC20, ZNF440, PRMT1, GRAMD1A, REV3L, PTPRF, ZNF205, CTNND2, ROCK2, BAZ1A, ITGB4, ATF4, COL6A1, CANX, ACO2, PPP1R18, CLEC16A, PSMD1, DHX38, TNS1, KAT2A, RPL29, ARMCX5, MORF4L1, AKAP17A, HDLBP, COL1A1, EMILIN1, YWHAZ, ABR, GRPEL1, MLST8, OCIAD2, SUGP1, HERPUD1, ZNF256, HNRNPA0, FAM13A, GSTK1, ZRANB1, DDX39A, EXOSC5, KIF2A, TAF1C, ATP2A3, SORD, CNOT12, LRP11, RAD54L2, ARHGAP26, ARFGEF1, UBE2B, CEP192, SRRM2, BAHD1, HIF1A, SFTPA1, PACS1, XBP1, FGFR3, YWHAE, COL1A2, ARNT, PRDX1, WDR18, ZDHHC5, PRSS8, SEC13, MTHFS, THSD1, OGFR, PEBP1, JUND, DUSP10, NVL, HECTD3, AHNAK, BMS1, PES1, DHX9, MICALL1, GDI1, APBA3, PTPRS, LTBP3, ADRM1, ACTN4, RNF145, CNPY3, SCLY, CCDC136, GANAB, CPAP, PKN1, AKNA, POLE, TPPP3, HSPA5, ERAP2, TBC1D23, C11orf68, TUBB3, SMG5, THAP4, RTKN, UBAP2L, RASA3, DDX24, COL4A1, ATN1, FCGBP, PCDH12, RALGAPA2, RIPK1, HSPG2, CRABP2, PABPC1, CIT, GON4L, SUPT5H, ZSCAN18, SNIP1, STAG2, U2AF2, ZC3H13, RRAD, RASSF1, BOC, EIF3A, E4F1, EGR1, SART1, ALDH1A1, VCL, FOXO3, NARF, LAMA5, SETDB1, WBP2, ZC3H18, SACK1H, TP53, ZNF83, KDM5C, RNF34, NSD1, CDKN1A, ZNF219, HMG20B, RREB1, IVNS1ABP, PGP, MED25, ACTN1, MBD3, PDPK1, EPS8L2, FAM13B, JUP, NOL8, TJP3, CDC42EP3, ZNF394, HIPK3, RUFY4, ARHGAP30, CHPF, ARAP1, COL8A2, RASGRP1, ATXN10, BCOR, PLOD3, FTH1, BRD3, FLNB, ADAR, PAICS, SMC5, SPICE1, ARAF, BCL6, EPN1, MAPK3, EPDR1, SIAH1, RPH3AL, MBD6, MED16, ARHGEF1, NCOR2, BAG1, SNX1, NUDT19, ARHGAP25, BTG2, DUS1L, PDZD2, RPL28, UBN1, FKBP15, GRWD1, MOB2, AP3D1, UBA1, NAGLU, MEGF8, TACC2, ASPSCR1, SEMA5B, ISM1, MAP7D1, EIF1AX, PHF1, PARS2, CCNL2, EHMT2, RFC2, NOAZFP, TSEN2, EIF5A, CCDC47, CBLB, PRMT6, HERC2, DHX16, PTPN12, SMTN, PHF3, NEK1, CP, CDK13, ARHGAP21, PCID2, RPL15, RAPGEF1, KANSL1, PML, EIF4G2, RAPGEF6, HIVEP2, FOSL2, SHC2, GBF1, NFKBIZ, UTRN, GPC1, CRYAB, CD74, CCT7, PHF20L1, MZF1, BAG6, RFC4, CBFA2T2, EEF2, PRRC1, KHDRBS1, MST1, IGBP1, POLR2G, SULF2, FBXO6, AXIN1, JMJD1C, RNF187, REPS1, A2M, EGFL7, ATXN2, NSMCE1, CNOT1, ANXA11, TRIM28, IER2, MYO1D, ADD1, NOTCH3, NEURL4, GOLGA7, HADH, ASH1L, RHBDF1, THBD, GPKOW, THOC2, PRCC, TRIM14, SMC3, SCRIB, TGFB1I1, LCP1, TRIO, PPFIA1, AKT1, KCMF1, UBR4, STAT3, MICALL2, ZBP1, PARD3, CDKN2AIP, USP30, TSC2, IKBKG, SEC24C, NBAS, FYN, CDK2AP1, IRAK1, CFB, TLE2, FNDC1, TNRC6B, PUF60, GPR35, RRS1, FBXO44, CCT5, XRCC6, MOB4, ANKFY1, BIN3, RPL24, MED19, ASXL1, RPL19, ZAP70, SUSD2, C16orf89, PTPRM, SUN2, IDH3B, SBF1, GFPT1, PFKFB4, B4GALT2, SPATA2, RANGAP1, RAC2, CFLAR, ARHGEF12, EPC1, SF3B2, SERPINH1, WDTC1, ASIC3, CLDN3, TMC8, EML3, FBN1, ZNF384, IKBKB, FOXJ1, ACLY, RCBTB1, PPIA, TSPYL2, TPM2, ARPC5L, TOR1AIP1, KDM5B, TRADD, TBC1D9B, SMYD5, CLSTN1, HCFC1, ACTB, RPL5, VPS18, PDIA4, PHKB, DNAJA1, RPL37, ANKRD54, HLA-A, TELO2, HDGF, PLXNB2, ANXA1, TUBB6, NOTCH4, USP39, ATF6B, UBA52, CTSB, LSP1, HNRNPH1, SGSH, MYO5A, HES1, MAFF, CMTM7, CYFIP2, ITGB5, GYS1, UBL7, GET4, PKD1L1, HSD17B4, CSNK1G2, ENC1, HECTD1, PRMT2, GLG1, RGL2, CNBP, PAK4, PLBD1, RNF213, PSMD13, EP300, ANGPTL2, CLU, TTC7A, TUBB, RHOG, WASF1, SIPA1L3, NFIC, PSMC2, AP1M1, NUP188, WDR1, VPS72, EXOC6B, PPP6R2, EEF1A1, ADAM8, OLFML2A, COX6B1, SREBF2, TRAK2, DAGLB, GALNT12, TALDO1, PSMB5, TNNC2, YME1L1, LRP5, IK, RASGRP2, MEGF6, ANXA7, SRSF2, GART, SYNE2, ACSS1, HTRA3, COBL, KPNA2, DDX20, BSCL2, ZNF318, IRF2BP2, BCAM, NPC2, FLAD1, ATXN2L, NR4A1, ABCA3, VPS13D, ALAS2, MAZ, BICD1, SIN3A, CARD10, PLEC, PDLIM4, PTPN6, ZC3H7B, SIPA1, GSDMD, BCORL1, NOTCH2, NHERF2, CELSR1, ILF3, CHMP1A, TCP1, GBP3, GRN, RNF19B, MIIP, RNF31, C11orf16, GABARAP, GTF2F1, KIF1C, PDXDC1, GNL3, HDAC5, PKD1, SIRT7, LTBP4, LUC7L3, PIP5K1C, SOD1, CRTC2, TUBGCP3, IRF2BPL, NOLC1, LRRC4B, NUMA1, QSOX2, INPP5D, UROD, PCMT1, PLAUR, CDC25B, SEZ6L2, CAPG, MGA, PLXNA1, LONP1, IGF2R, SIX5, SET, SSR2, LAT, EIF2S3, FLNA, ZFP36L1, PPP1CA, GAPDH, CPNE5, RNF10, CAPN2, TNRC18, ALDH9A1, FKBP1A, SERBP1, CKAP4, PLCL2, UBE2Q1, WNK2, GNB3, IL17RA, HSPB1, MAPK15, BCL9L, HNRNPK, NPEPL1, PPP1R13L, URI1, NRAS, DPYSL3, NDUFS7, XAB2, NFKBIA, UTP3, ID3, PBXIP1, HLA-C, SH2B2, ITGA5, COL4A2, ANXA6, LIMD2, ZNF346, MAPT, ZNF516, TNFRSF10B, PCBP2, DGKQ, ARHGEF18, IPO5, LOXL2, NUP210, FOXL1, HNRNPH3, AP2A1, VDAC1, LIN7C, PITRM1, ARF5, DMPK, RAI1, AAMP, GDAP1L1, DOCK2, CECR2, EEF1D, ULK1, NCOA3, FBLN2, DDX23, LRP1, IDH3G, WDR90, AP2B1, NFRKB, FCHO1, OGDH, CPSF1, WDR36, LSM14A, DAXX, DHX34, FGFRL1, IMPACT, MAGI1, PRKCI, ARHGEF16, GTF2IRD2, SUMF2, NDUFV1, EIF4G1, NME2, CDR2, ATF3, CCND1, PMM2, NR4A2, ALKBH6, USP36, NEDD4L, DDX49, EDF1, PIGR, LRBA, SETD2, PRRC2B, KLF6, COMP, CTBP2, EPHB3, CTDSP1, AMY1A, RPL12, PLCB2, FN1, FOXP4, LCMT1, CPNE1, GLUD2, MPRIP, THBS2, HSPA9, PSMC3, REEP5, HSPA8, RNF19A, DAZAP1, TAF4B, ICAM3, PCBP1, INPP5K, TRIM24, UBA7, BIN2
